Source: Rummagene, which extracts columns of genes from supplementary tables. Genes are given as human symbols even where the study used another organism, and not in the table's order.

Genes (368): ARF6, ABCC4, CAPN1, PERP, CEACAM5, CD2, SPN, VASP, MICALL2, SLC39A1, DMXL2, S1PR2, ARPC2, PLPP2, PTPRA, MPZL1, CD48, SLC16A3, STEAP2, FCGR3A, ADGRA2, RXYLT1, HLA-DOA, CD81, PHLDA3, DCHS1, DAGLB, PLXNC1, RTKN2, LCK, CLMP, BBS2, MUC4, CTSB, ITGA4, FERMT2, SGCD, ESYT2, SRI, COL17A1, TTYH3, PON2, SEMA4A, TES, SLC2A14, ADAM8, CAPN10, RHOG, FNBP1, MTDH, SERPINE1, BACE1, F2R, PLAU, ITGAV, PEX14, TRPV2, ARF4, ADGRE2, PSENEN, IQGAP1, RAB11A, SLC36A1, NOTCH3, RAB22A, FN1, MUC13, KCTD5, CD68, ENOX2, SLC4A11, STS, SORBS3, LRP1, ROBO1, DMD, GJB2, LAMA3, SLK, CGN, GPRC5A, CD1C, IL12RB1, CDHR2, LDLRAD4, CCR7, NRP2, CTNNAL1, FXYD3, LPAR1, THBS1, IGSF6, EFNB2, OPN3, BASP1, VAV3, EVL, APBB1IP, OSMR, PLIN2, CAPNS1, ATP1B3, CD58, CSF2RB, STYK1, CSF1R, CD83, P2RX1, GORASP1, RAB5C, CALD1, ABCC3, TGOLN2, PLEC, SLC38A1, TM7SF3, EPHB4, PCDH7, CD28, RASA1, B3GNT3, CNNM4, SLC25A13, MYOF, KRT19, RGS3, COL1A1, EFNA5, MAST2, LRP8, CD3E, SLC16A1, HDAC6, CELSR1, SMURF1, GABRP, GPR68, PIP5K1C, CXCL16, TRPM2, ABCA1, ITGB4, HOMER3, CAPRIN1, TYROBP, FHL2, DSG1, PTPRE, SDCBP, LY6E, MACF1, MAOB, ACTR3, NCKAP1L, SLC7A7, PTPRR, PPP1R16B, TGM2, MARCKSL1, HPN, LMNA, SEPTIN9, CDH3, IRS1, ITGB2, TOMM34, NTM, TAP1, AMIGO2, CSMD2, PRKAR2A, IL10RA, ITGAM, ERBB2, TPBG, SYTL2, RHOA, GPR176, SEC23IP, CSK, STK39, PLXND1, PLAUR, FADD, ADORA3, SLC20A1, ASAP2, SKAP2, PTGER2, STAM, NLGN4X, CDC42, ADCY7, SSH1, NINJ2, JUP, ATP6V1B2, CD109, SLC12A6, GNA13, VAMP3, TRIM27, CR1, DNM2, COL6A3, APLP2, HLA-DMA, SHC1, RFTN1, AP1S2, ADGRF1, LRRC32, NOD2, PLA2R1, COPE, ADA, LAIR1, RAB8B, EPB41L3, GBP2, UBQLN2, KCNN4, CD55, AGPAT1, LGALS4, TGFB1I1, CDH11, NRAS, SLC2A5, COL6A1, CLDN11, MALL, C3AR1, CLSTN1, BSG, B2M, LAMC2, COL6A2, AKT1, HLA-DRA, PARVG, EDNRA, CDH6, GNAI2, STRN3, TGFBR1, RELL1, HGS, ROCK2, GPR35, CD96, DTNBP1, CD8A, ATP6AP2, RAB23, ANXA2, ADAM28, GOLPH3, CLTB, SLC38A6, CD47, TNFSF11, AP1S3, CAMK2N1, MIA, C5AR1, SYNC, BCL10, SLC7A5, FLNA, ATP4A, SEPTIN3, LAMB1, ADGRG6, PTK2B, EPS8, STRA6, SYNE2, JAML, PIK3C2B, RAB8A, FERMT1, FAT1, CA9, PTGS1, PFDN1, ABCA3, TSPAN15, TRIM25, ITGA11, PTPRG, SLC2A1, COPA, TNFSF13, TTYH1, SDCBP2, PAQR8, MRGPRF, SPRED1, CORO1A, TGFBR2, STRN, SH3KBP1, KIF18A, ITGA5, ROR2, ADAM12, PCDH18, COPZ2, AIF1, LY75, PLIN3, FAM120A, STOM, CD38, ANXA6, AUP1, CAMK2D, CTNND1, DNAJC5, FCMR, F3, PARVA, PCDH1, QKI, APH1A, BST2, SIGLEC10, TNFSF15, PSD3, SLC17A5, CDCP1, IFNAR2, MET, LGR5, BAIAP2, ARHGEF1, TRIP6, PLSCR1, PDPN, SLC6A14, ITPR3, SDC1, GBP5, ARRB2, LAT, LAYN, CD27, ZYX, CALM3, PLXNA3, ITGB7, DPYSL3, PTPRJ, SEMA7A, AXL, ITGA3, SYNJ2, CD180, DENND1A, GNA15, SIRPG, FCGR2B, G6PD, TNS4, CD6, ITGB1, COL1A2
Column: 41598_2017_3354_MOESM3_ESM.xls-2F-Unnamed_2
Caption: in total, 2,816 differentially spliced probe-sets, representing 1,354 protein-coding genes, were identified (Supplementary Table **S2A**)  Supplementary Table S2

Genes (1209): NMI, CHST9, SMAGP, CCKBR, ABCC6, LCE3D, GCAT, TRIM16, ICAM1, GCK, BCAM, ACSL4, ARL4C, SLC6A16, CHRNB1, MAMSTR, FCGR1A, CYP1B1, ADGRL4, SARDH, EPHA4, CLPSL2, TSKU, CYB5A, GATA2, FZD5, ZFPM1, CTU1, OR10G9, C1GALT1, NUCB2, ERBIN, HAVCR2, GABPB1, CTNND2, KLK13, TCN1, NEDD9, PNPLA5, RIMBP2, UNC79, USP44, TCEA3, GBP1, PGK1, GALNT17, SLC2A11, ERICH5, PSMB9, AP2B1, DYNLT3, CST1, ADGRV1, RAP1A, SLC16A12, TLCD4, ADCY1, SLAMF6, HMGCR, ARHGDIB, AGFG1, GNG13, MCOLN3, DLL1, LRIG1, COPS8, SEL1L, JCHAIN, NR5A1, SLC35A5, LIMS1, VTA1, SLC7A2, JADE1, CLEC5A, BRCA2, BEX2, BTG2, GK, EPHX1, MTPN, DTNA, MGST3, KIF1A, PHYHD1, S100A16, SLC26A2, HIF1A, RIMOC1, UHMK1, TSPAN5, OR6B3, SOX7, NCF2, CALHM5, IL7, UTF1, TRIP12, ARPIN, WNK2, MPV17L, DHCR24, ENKD1, PABPC4, DUSP11, TRAPPC6B, SLC43A1, CELA2B, IRF8, C10orf95, FBN1, CTSK, CPLX1, PTPRC, ACTA2, ACTRT2, FGL1, CYSLTR1, POU6F2, ANKRD50, FGD6, IL2RG, NRG4, SIM1, DCDC2, PAH, CD163, MPZL2, PIK3CG, VNN1, ASB9, DLGAP5, ALX4, GRAMD2B, SMAP2, NIBAN1, RAP1B, ATP1B2, NEK7, HLA-DMB, CD69, LDHA, RGS1, KCNQ1, GPSM1, SLC4A4, LUM, SLC1A2, BLZF1, VENTX, OAS1, IMPA1, H2AC1, LCE1F, FUT1, C1orf54, MKNK2, OR1A1, CRYBB3, ATAD3C, RO60, SP5, SFT2D2, TEKT2, GPR52, SERPINA5, MAPK8IP1, IFITM2, TSSK6, ARPC1B, CPNE2, AGR2, SFN, SYP, GHRH, MEF2C, PIF1, CTSA, EN1, RAB3D, NEUROD2, IGFN1, TM4SF1, TAFA4, CPA5, CPLANE2, KITLG, SLC44A1, SENP5, SLC2A3, MACROD1, CSNK1A1, KIF11, ZMPSTE24, PLEK, SLAMF8, FERRY3, FAM181B, CNOT2, RHBG, RAB7A, PSEN2, MAP3K15, SERPINB9, ARHGEF37, ARRDC3, MB21D2, KPNA2, TMEM87B, MMP14, SLC30A2, ERO1B, SPACA3, MSI1, CGNL1, KCNB2, LKAAEAR1, CD74, TIMP1, ERP27, MLYCD, M6PR, PHGDH, SPSB4, TSPOAP1, MOSPD2, S100A11, TMEM45A, DHRS2, SELPLG, ACTL9, CELF3, PRLR, CCDC9, RRBP1, RIPK2, DDR2, CEACAM6, KLHL32, HLA-B, CLEC4A, PSMC4, MNDA, LRIF1, ULK1, CARD16, IVNS1ABP, UBL4B, TRPV6, SAT1, RRM2, IFRD1, SLC17A4, GEN1, SLC8A1, PSMA5, PELI1, HPGDS, AOAH, AZGP1, DAZAP2, IRX1, CCNO, B4GALT5, HS3ST4, IMPA2, SYNGR1, CAPZB, ARFIP1, PRR11, GDF7, TMEM71, LCP1, KIF20B, SPDL1, BNIP2, CKLF, SP8, ATOH8, LPAR3, SLC13A3, SCYL2, GIMAP2, GSC2, MMP2, ARHGEF10L, RND3, CALCB, RARRES2, BANF2, HID1, CEND1, SULT1B1, MYLK2, UFSP1, ITGB6, MAP3K21, DYNLL1, GNMT, MAT1A, CMTM6, GOLT1B, GRB14, CEP170, PHTF2, PRDM16, TUBB, PSAT1, EPN3, MYL11, PAX1, ACSL3, SLC25A15, RCN1, CBFA2T3, HS3ST1, SYTL1, ARL2BP, GRB10, MINDY2, IL13RA1, LNX1, KRTAP19-1, EGR4, CD3G, CBS, NPPB, GGT6, OBSCN, ACP5, TMEM125, FOXD2, RBPJL, CLIC4, NDC80, FCER1A, ARHGEF4, PLEKHH3, DKKL1, HOXD13, USP14, ECE2, CNIH2, OGDHL, ANGPTL2, GPR137B, GAS2L3, PAK3, VAX2, RECQL, EIF4E, LPXN, UBA3, CRHR2, PLAAT4, PGM2, GMFG, TAS2R20, CRACR2B, PRTN3, HGFAC, GEM, CCDC102B, BHLHE40, TMEM176A, LAPTM5, ACACB, TMEM179, MTUS2, COL9A3, MAPK15, IFI16, PRDM13, BSPRY, ASCC3, BTN3A3, MAGEB17, FPR3, ITIH4, SLPI, RALB, SLC16A4, KCNJ14, CTH, CXCL10, SACK1F, APLP1, F2RL2, LOX, TRIM22, RAB31, ELOVL6, IGFBP2, CDH23, INSR, INPP5J, MOS, FAM111B, KCNJ16, NRCAM, MARCHF7, MR1, TM7SF2, SORBS2, LGMN, RBM7, FAP, NEDD1, BRSK2, PRPF40A, THY1, NUPR1, KIF12, FAM222A, PRDM1, ERAP1, DNAJC13, FCER1G, GABBR2, PDCD1LG2, OPN4, GSTA5, FBP2, TFAP2B, NTSR2, RPS6KA3, BNIP3, PLEKHF2, OR2A14, EVI2B, ZNF575, MST1R, ARSL, NT5E, PRSS23, PEBP4, PROP1, GLT8D2, FOXH1, LEF1, FOXL2, RNASE6, FOXA3, MOB1A, ENPP7, BGN, CERS4, NPM2, MFAP5, TCF12, GPCPD1, KCNK17, DRD4, ABI1, TEX10, C1S, SPMIP8, KLHL34, ASPN, CYBB, PKNOX2, IL7R, GAPT, HSD11B1L, MSMO1, LRRC71, TBK1, HMCN1, PCYT1B, RAP2A, CER1, PLAT, ISYNA1, AHR, CSNK1G3, NOS1, KCNJ8, TCERG1L, HCCS, KCNJ9, CASKIN1, HS6ST2, ROCK1, NEURL1, C1R, DDX60, F11, OAT, KCNK16, SLC38A2, OSER1, PBLD, PSME2, TLX2, PRSS38, FN3K, GSX1, GJA10, MS4A7, GTF2H3, PRRG1, DHRS12, MX2, EIF4EBP1, CRAT, PRKCI, CD80, ATP11C, ADAD2, FBXO32, ANKRD60, HLA-DPA1, PTPN22, AK4, SNCB, CDKN1C, WFIKKN2, NPAT, LMO1, SCAMP5, TUBA4A, ALB, VPS37D, PPP1R1A, TRIM45, TRAM1L1, PLAAT5, RUNDC3A, NCOA3, DMRTA1, SSC4D, HBQ1, RPL3L, H1-5, LIF, CEP55, PDE8B, UCN3, RHOC, FMOD, CLEC2B, TMEM45B, TLE2, E2F3, PARP9, SLC29A4, MT1E, SPX, PMP22, CA7, GJB1, CNEP1R1, TMEM47, CD53, MNX1, PPP4R1, MPHOSPH6, SCNN1G, CLCNKA, SH3BGRL, TUBA1A, SLC41A1, AJAP1, HEYL, NOP53, CRYBA2, C1QTNF9, TAF13, PRR18, SETX, IKZF1, CACNA1A, OPRD1, COL8A1, UMOD, CALCRL, CABP7, RAB26, ZNF444, LMO7, TPPP, CFAP91, NUDT9, AOX1, CYP2C18, OR10G8, CDC42BPA, TFPI, PKIG, EZR, ZNFX1, SNAP23, RNF19B, SYT9, TRIM50, KRTAP2-4, KLK1, AQP8, TNFAIP6, RSAD2, CEP164, ACADL, CTRC, GDPD5, SNRNP27, CTNNB1, GLRA1, RAD51AP1, MS4A4A, FAM131C, C3orf18, PARD6A, PGGHG, LHFPL5, HES7, SMC6, PCSK5, KIF4A, FOXE1, TMEM97, MARCHF2, CLDN10, SP140, TMOD3, PYDC1, PGAM2, MSX1, DLK1, RORC, JKAMP, ARHGAP26, ADAR, ECI2, GASK1B, CYB5B, DACT2, HSPA13, CNIH4, BTK, CD14, TIGAR, GCC2, VPS26A, MXD1, PRDX4, GLRX, JMJD1C, SLITRK1, C1orf162, DIRAS3, NKX6-1, FGFR3, SIX2, TMEM196, RASAL2, SLC39A14, GSDMB, CHMP5, NET1, CHRD, EPCIP, FAS, AKAP7, TAOK3, ARHGDIG, MAP6D1, SESN3, OR5AP2, ZNF395, KRTAP12-1, RAB17, FAM13A, PMAIP1, PDHA2, PLPPR3, C19orf73, UBLCP1, CAMK2B, ANXA1, CD84, PSMD1, CTLA4, TMED6, CFH, GSTA3, CRH, MPP7, BEGAIN, SPAG4, KLF1, SLC4A2, LRRC8C, PRRT1, IAPP, SLFN13, SMPDL3B, TMEM198, SCIMP, CDIP1, NFE2L3, CFAP77, FGF12, HAS2, COMTD1, PANX1, DOCK8, LBX2, CMTM8, ELOVL1, XRCC4, OBSL1, CHST13, RXFP3, PROK2, EGF, CDH22, CNKSR3, DPEP1, OLIG2, PPP3R2, PDCD4, GPR142, MC3R, ZDHHC13, EPHA8, CAPZA1, GLIPR1, NLRP2, UCN, ANXA9, SIRAL1, PRSS57, GPR171, FRAS1, CACNA2D1, ENPP2, CHEK1, MYOC, NFIC, IFIT3, BANK1, GPR61, CRLF3, CXXC4, SIX5, ARSF, SLC4A7, HHEX, RC3H2, MOGAT2, SHANK2, ENPP1, FBXW12, ICOS, COL10A1, PTAFR, PIP5KL1, BRIP1, PDE1A, IFITM1, RGS11, AMHR2, GSTA2, CA4, STX6, AP3M2, PEX5L, EIF2AK2, SLC7A6, RLIM, SPACDR, B3GALT1, TMSB10, LGALS1, KYNU, PSMD14, DCT, USP2, BARHL1, PRDX1, SAMD9, ATOH7, XPO1, LACC1, KCNK9, HUNK, PTPRS, OR51S1, SPATA24, ATP11B, ADRA2C, NOP56, AANAT, ZBTB41, H2AZ1, LYPLA1, MS4A4E, TRARG1, DUSP8, HDAC11, PTTG2, RAB11FIP3, DPP6, ARHGAP21, LCP2, MFSD6L, DNMT3B, PDX1, AEBP1, FBLN2, MFGE8, ACTB, MLXIPL, ARL6IP1, LRRC7, SH3GL2, STXBP6, RAB18, HELLS, IGHMBP2, RAP1GAP, DNAJB1, SLC25A12, RPRML, NCAPG2, ELK3, SERPINI2, RIT1, SOBP, MRPL47, SRPX2, CENPI, CCDC183, PSMA4, CDK5R2, MMD, ZBED3, STK32A, WNT6, SLC30A7, KIRREL2, UBE2T, CD86, CDC27, FFAR1, SUB1, TPRN, POC1B, ZNF467, MASTL, PTPRN2, HAPLN2, NPHS1, CAP1, RASIP1, ERC2, ATP6V1D, TFEC, CHDH, SV2B, SP140L, ZNF503, MAPK8IP2, ADORA1, CTRL, NAB1, CEMIP2, SLC35F2, ELAPOR1, FAM135A, AMT, SAMD9L, ACTR2, PROX1, YWHAB, PLEK2, LDLRAP1, GAMT, CSDC2, CLDN9, KLHL6, AZU1, VPS35, ANPEP, PDK4, TM2D2, RPH3AL, EVA1A, FXYD2, HOGA1, GPR183, CTAG2, PARP4, MSR1, OLR1, APOL1, SCD, CAMK2N2, SERTAD3, VEPH1, INCA1, PHOX2A, CDH18, GRIK5, SFRP5, TMEM266, RP2, FGFRL1, NR0B2, CCDC110, RBP1, SERPINB8, ZG16, DCBLD1, IL22RA1, GPR150, TANK, NAGA, IFNGR1, LTC4S, CITED4, MSRB1, LPAR6, RXRG, FAM217A, SOX12, SCTR, KRTAP8-1, CIP2A, SMURF2, HLA-F, ARL6IP5, BCL11A, SPMIP6, ZNF532, GPC6, MYL12A, ARHGEF6, ALOX5, OR10G4, FSCN2, SLC16A10, CLIC1, RIMS1, ERO1A, P2RY13, PGBD5, LPCAT2, ECHDC3, TMTC3, CLEC2D, KCNK3, ALKAL2, VLDLR, CHGA, ZBTB1, MT1G, DPP10, DUSP9, P2RY1, PATL1, NRTN, KCTD8, STAT2, DOCK11, COL27A1, GIPC2, PEA15, SH3PXD2B, ITPRIP, CXCR4, PALD1, KCNC3, SKIDA1, CD52, ETV1, PNP, VWC2, VIPR2, LARGE2, CLDND1, SQLE, PAK5, SLC25A22, ENO1, RAX, MIS18BP1, SGMS2, LMO3, OR2M5, MXRA5, C1QL1, EMILIN2, SS18, IL1R1, CHCHD5, KCNJ5, CYS1, CEACAM1, SKIL, HES6, TASL, RNF182, KIF20A, ATP2A3, ZDHHC6, CLEC7A, GLP1R, POU3F2, ETV3L, SPARC, CTNNA2, PHYHIPL, KCNK1, C1QA, GABRB3, EML5, IKZF3, SALL3, LCE2A, IRX2, RNF212, SLFN12, KCTD10, SLC16A6, AMBP, LXN, FXYD5, NUP58, COQ8A, BMPR2, NNMT, GOLGA8A, KCNJ11, GSKIP, HPCA, CALM2, KCTD20, TPSD1, KLKB1, HEXD, TPST2, GPX2, TRPV5, C5, CALN1, PAK2, ERGIC2, COX6A2, LRRN4, HSD17B8, SERPINI1, SFRP4, GNG12, SYT6, OSTF1, ANTXR2, SERPINA4, CENPK, CHAD, FGL2, CDC6, OR51G2, ISLR, GOLGA8B, LGALS3, CASP8, PARP15, CAMSAP2, UEVLD, PFKFB1, TMEM106B, CACHD1, HOMER2, FGF22, EPOR, IFI44, ABRACL, LCE5A, B3GALNT2, FAAH, SIVA1, ARHGAP33, NKX6-3, RIC3, CYBRD1, PELI2, SYT7, SALL2, CIROZ, ERN1, FKBP14, NKX6-2, PARP14, ANKRD53, MT1F, GPX8, FCGR2A, IFI44L, TSHZ3, KLF15, SNAI2, ZFP2, GJC3, ACTN1, TRIM38, TFRC, ADARB2, SPEF1, SMC2, VMP1, KHK, SLC25A34, ACSM6, NPFF, JRKL, RASGRF1, DST, FNDC9, GBP4, TASOR, TRPS1, FOXE3, RAMP1, ZNF267, POU3F4, KCNF1, SOX3, KCNG4, KRTAP6-1, PWWP2B, SELL, ATP6V1B1, RFX5, IZUMO1, KDELR2, BIRC3, FOXA2, FYN, STX7, OR4D5, ACSS1, ANKRD22, SLC39A5, MSN, GLS2, RAP1GAP2, PNLIPRP1, IRAK3, SOX1, TUBA1C, GNAI3, NAMPT, RCN3, IRF1, GATA4, GOLIM4, CSMD3, FBXO2, CGAS, WASHC4, APOBEC2, POGLUT3, GCNT3, CECR2, B3GAT1, TBL1XR1, NPTX2, OR4N5, COCH, FAM153A, LCN2, NCK1, KRAS, RNF186, IRX4, ZWILCH, NCEH1, HCN1, CHRM3, PNLDC1, CHRNB3, MORF4L2, METRN, ADAMTSL3, FLVCR2, OR10H4, ADHFE1, NUAK2, TEF, ECHDC2, IL2RA, SIDT2, ETS2, BARHL2, CTTNBP2, TAGLN2, H2BC4, NTRK2, PRRX1, PLXNA2, CCR1, P4HA1, ZNF521, LIPH, ITGA2, PACSIN3, MAFA, G2E3
Column: 41598_2017_3354_MOESM4_ESM.xls-3A-Supplementary_table_S3A_All_DE_differentially_expressed_AS_alternatively_spliced_unique_genes_and_genes_shared_between_DE_and_AS_sets
Caption: comparing the 1,354 AS to the 1,600 DE protein-coding genes (Fig. 4, Supplementary Table **S3A**)  Supplementary Table S3

Genes (1222): PACSIN3, MLXIPL, LRIF1, ADGRL4, EML5, ZDHHC13, NCK1, MOGAT2, SP140L, CD14, AMBP, POGLUT3, SFRP5, CDC6, CRYBA2, ABRACL, SNCB, CLCNKA, SH3BGRL, SKIL, SALL2, MR1, PSAT1, PDCD4, ROCK1, CARD16, SLC39A14, GDF10, ZNF503, MYL11, INCA1, ICOS, HLA-DMB, TMEM71, FYN, CYB5A, PNLIPRP2, MIS18BP1, TCN1, UBLCP1, ARL6IP1, RBM7, SLC25A12, TUBA1A, SLC4A7, MSN, SMC6, TIGAR, GSTA2, GHRH, OR51S1, LXN, TMEM266, OBSCN, EPHA8, AEBP1, ACSM6, PAX1, LENG9, CELF3, SV2B, TPPP, KCNK3, RAB3D, GRB14, MSMO1, PRSS38, CEP55, SLC7A2, GAS2L3, TEF, SLC6A16, OR4D5, C1QA, PDX1, CHST13, LRIG1, TRAM1L1, SPX, ISLR, CDH18, DYNLL1, NKX6-3, ANXA1, SYT7, COCH, ENKD1, CEACAM1, LGALS1, LCE2A, CD74, TAGLN2, ZWILCH, RAB26, DUSP11, NKX6-1, TBK1, LEF1, BNIP2, ITGA2, CACNA2D1, FCGR1A, KCNJ5, PGBD5, RAP1GAP, FBXW12, CHRD, SUB1, SS18, CLEC2B, PPP4R1, MAT1A, SPSB4, FOXE1, PSMC4, SSC4D, USP2, ARFIP1, TLCD4, MAP3K15, DPP10, BANF2, FAM181B, DTNA, SEL1L, NEK7, CFAP77, OR5AP2, RAB7A, COMMD9, AP2B1, SLFN12, MT1F, CITED4, DLL1, KLF15, IL22RA1, ANPEP, BRCA2, ENO1, HCN1, IL13RA1, FRAS1, KCNK9, MXRA5, FBLN2, SIM1, IGFN1, ERAP1, LRRN4, NUDT9, SELL, SFN, SPMIP6, PLEKHF2, CDC27, UFSP1, ANKRD22, ANKRD53, ADAR, NKX6-2, GRAMD2B, DKKL1, KCNF1, AQP8, BARHL2, CEP164, B3GAT1, ATP6V1B1, TAFA4, C5, FOXA3, MMP14, RAP1A, SARDH, S100A11, ERGIC2, PRR18, RPRML, PIK3CG, CHRNB1, CEP170, ATP11C, YWHAB, PKIG, PRSS23, PRKCI, FAM131C, TRIM22, ALKAL2, MS4A4E, HPGDS, KIF1A, EPCIP, ATP1B2, GNG13, SCTR, GPSM1, CD86, VNN1, PATL1, FGL1, RNF212, RHBG, ERO1A, MACROD1, HSD17B8, JRKL, GAMT, ANTXR2, LCE1F, HSPB9, MMP2, MC3R, BEGAIN, SP8, HOMER2, CTNNA2, MINDY2, C19orf73, AMT, PARP14, TANK, LDHA, GOLGA8A, SIX2, P2RY1, SMAP2, CERS4, PRDM16, SLC13A3, LMO7, IKZF3, SPARC, LCE5A, MYLK2, C1orf162, MSR1, CYP1B1, RBPJL, CPNE2, HGFAC, C3orf18, PNP, KRTAP19-1, UBE2T, TFRC, CDK5R2, GPCPD1, CD52, F2RL2, CCR1, HES7, PRDM1, C1QL1, MT1E, MASTL, KIF20B, ACSL3, MAPK8IP2, BCL11A, SCD, CYS1, VTA1, DNAJC13, CPA5, MGST3, PSMA5, VWC2, ARL6IP5, B3GALNT2, LRRC71, SERTAD3, CHST9, CHMP5, MPV17L, TRIM16, CASP8, IKZF1, CALN1, STK32A, TMSB10, ERC2, SPATA24, CA4, RAP1GAP2, LCE3D, TFPI, SETX, CAMK2N2, LPCAT2, ARL2BP, GJB1, GPC6, TAF13, FAAH, CXCR4, HS3ST4, MB21D2, CLEC5A, CDIP1, SLC29A4, OR51G2, PSMB3, KLHL34, EIF2AK2, SPDL1, FAM217A, RHOC, OR10H4, GEM, KRTAP12-1, TLE2, NNMT, BLZF1, ZNF575, MSI1, PALD1, PRRX1, SYTL1, MPP7, CCNO, TMEM87B, PTPN22, FOXA2, HOGA1, SLC2A3, KIF20A, ASCC3, IMPA1, WFIKKN2, JADE1, CBS, G2E3, KCNJ11, HS6ST2, OSTF1, KCTD10, FGL2, IL2RG, FFAR1, NOS1, ZFPM1, BRIP1, CLIC4, MT1G, OPRD1, TMEM97, NTSR2, ARHGAP42, GLT8D2, HELLS, GRIK5, STXBP6, TSPAN5, FPR3, HES6, KPNA2, CGAS, CENPK, F11, ZG16, RRM2, NLRP2, ATOH7, SLC4A2, RLIM, CD80, COL8A1, CLIC1, SERPINI1, GSTA5, STAT2, TRIM38, CLEC2D, SSTR3, DUSP8, BEX2, IL7R, TAOK3, CBFA2T3, MXD1, UCN, BHLHE40, SLC39A5, C10orf95, ENPP7, TRARG1, ENPP1, PRDX4, ACSS1, ZBED3, FAP, CRACR2B, IRX4, GAPT, NRCAM, PARP4, RPL3L, LIPH, NAB1, KLF1, RNF182, PTAFR, SLITRK1, ASB9, OGDHL, CA7, NUAK2, RBP1, TRAPPC6B, CXXC4, H1-5, CRHR2, KRTAP2-4, RIMOC1, CRAT, NCOA3, ZNF395, IRF1, CTTNBP2, ARSL, TCEA3, INPP5J, PBLD, XPO1, GCK, PLEK, UEVLD, ANGPTL2, MOB1A, PIF1, ACADL, NUPR1, RASIP1, GDPD5, RCN1, HCCS, DCBLD1, MRPL47, SALL3, TUBA1C, PCSK5, PNLDC1, APOL1, ALOX5, ZNFX1, ACTRT2, CTLA4, SLC16A12, PSME2, CAMK2B, GATA4, DHCR24, IL1R1, ABCC6, RIT1, MYOC, DIRAS3, RAP2A, MFSD6L, LKAAEAR1, FOXL2, PELI1, KCNJ9, CTSA, NEDD1, ARHGAP33, CYSLTR1, MSRB1, KIRREL2, SNAI2, SLAMF8, CAP1, BARHL1, DOCK11, CALHM5, IFI44, NAMPT, SLC35A5, OR4N5, PLAAT5, SKIDA1, BTN3A3, SNRNP27, PGK1, GPX2, ICAM1, SERPINA4, CMTM8, PABPC4, PELI2, STX7, ITIH4, ADRA2C, SFT2D2, FZD5, PTPRS, SYNGR1, TM7SF2, KRTAP8-1, ZDHHC6, RASAL2, PIP5KL1, GPR183, SLC4A4, TMEM125, RIPK2, ATAD3C, CD163, LPAR6, CNIH4, PNLIPRP1, GNG12, IMPA2, ACTA2, AP3M2, GRB10, MLYCD, TMEM47, MAPK15, SORBS2, SPAG4, PLXNA2, ECE2, CDH23, PPP3R2, ENPP2, MX2, USP14, ELOVL1, UNC79, KYNU, FAM222A, NIBAN1, OLIG2, CCDC102B, HSD11B1L, TCERG1L, TLX2, UBL4B, RSAD2, FAM135A, AANAT, VEPH1, DCT, COPS8, HSPA13, EPHX1, SCNN1G, CSMD3, CCKBR, CSNK1G3, AZU1, ARPC1B, EZR, PSMD1, TMEM45A, ANXA9, SQLE, FXYD5, CHDH, LCP2, NEUROD2, H2BC14, TAS2R20, GCC2, TEKT2, GPR137B, CSNK1A1, NR5A1, EGF, HIF1A, KCNK16, HMCN1, PRR11, FCGR2A, OLR1, GNMT, FGFR3, KRTAP6-1, MFAP5, RC3H2, ADGRV1, SLC35F2, SLAMF6, GDF7, MOS, ANKRD60, KLHL6, PSMB9, GLRA1, IFNGR1, ADCY1, TEX10, OSER1, ACSL4, RPS6KA3, XRCC4, SLC41A1, GMFG, ERP27, IGFBP2, PRLR, C1R, CDKN1C, SENP5, GPR171, PGGHG, APLP1, CTSK, NR0B2, SAMD9, FOXH1, NFIC, CALCB, MAPK8IP1, OPN4, CACHD1, DCDC2, TM2D2, TPRN, IRF8, PARD6A, PLAT, SYT6, OR2A14, PKNOX2, ECHDC2, IVNS1ABP, SOBP, RXRG, SLC30A2, FXYD2, LOX, PRDM13, VAX2, VMP1, NOP56, ARSF, RGS11, PHYHIPL, INSR, NMI, ADARB2, CNOT2, NOP53, VPS37D, FNDC9, KLHL32, BTG2, PRDX1, LYPLA1, H2AC8, SLC16A6, SH3GL2, POU6F2, PAK3, FKBP14, ADHFE1, LPXN, MORF4L2, DMRTA1, CYP2C18, PROK2, UBA3, HLA-F, RAP1B, HMGCR, PAK2, ZMPSTE24, SH3PXD2B, SLC25A22, LGMN, KCNJ16, HS3ST1, S100A16, CNIH2, SLC43A1, CKLF, EPOR, HUNK, NUP58, MTPN, CAPZB, SGMS2, TM4SF1, MAFA, COQ8A, ITGB6, RCN3, POC1B, BTK, OAT, CIP2A, HOXD13, MKNK2, JKAMP, CTAG2, M6PR, NRTN, IRX1, SLC7A6, CHEK1, RNASE6, SLC38A2, ELAPOR1, ZNF521, KLK1, CGNL1, RAX, KCNJ8, IFITM1, OR1A1, ZNF532, MYL12A, SLC17A4, POU3F4, RALB, TMEM45B, PGAM2, AKAP7, PTPRC, RECQL, MOSPD2, LARGE2, GABPB1, FGD6, KCNJ14, KITLG, CCDC9, OR2M5, SPACA3, TFAP2B, CRYBB3, PRRG1, GJA10, AMHR2, GLIPR1, CHRNB3, MS4A4A, SESN3, HAPLN2, TUBA4A, KLK13, EIF4EBP1, ARHGDIB, DLK1, CSDC2, TSKU, NPM2, ULK1, PNPLA5, PTPRN2, CCDC110, EGR4, CD69, ISYNA1, TRPV5, NUCB2, ABI1, CENPI, KIF11, PLAAT4, PMAIP1, ERN1, SOX1, DACT2, AOX1, GBP1, GOLT1B, TCF12, CAMSAP2, ZNF444, CDH22, VPS35, RASL10B, FOXD2, CPLX1, LHFPL5, SPEF1, CACNA1A, APOBEC2, ARHGEF10L, PARP15, RO60, FCER1G, CLDN10, GABBR2, EVI2B, VENTX, NPBWR1, JMJD1C, TSPOAP1, BANK1, KIF4A, SIDT2, RAB17, DRD4, TMOD3, C1GALT1, RIMS1, VIPR2, CTH, GPX8, MMD, LTC4S, ERBIN, ATP6V1D, RAB18, KRTAP10-7, SRCIN1, CASKIN1, SLC44A1, CD3G, GPR61, CNKSR3, CNEP1R1, MPZL2, BMPR2, ZFP2, ALB, SP140, TNFAIP6, CALCRL, USP44, ZBTB41, ECI2, H2AZ1, TFEC, SAT1, RP2, ATP2A3, EIF4E, TMEM176A, MAGEB17, NCAPG2, SERPINA5, FERRY3, ETV1, TSSK6, HAS2, CTRL, PLEKHH3, TMED6, LCP1, WNT6, PSEN2, TBL1XR1, SCIMP, OR6B3, JCHAIN, ARHGDIG, MPHOSPH6, LDLRAP1, OR10G8, TPST2, CHGA, GGT6, CHCHD5, ARHGEF6, SULT1B1, ACTN1, GCAT, AOAH, PHOX2A, H2AC1, GSDMB, SACK1F, ADAMTSL3, RRBP1, IFRD1, DHRS2, GIPC2, LMO3, GPR150, DNMT3B, GIMAP2, BRSK2, SLC16A10, LRRC8C, IFITM2, HBQ1, GEN1, HLA-B, GOLIM4, NPTX2, GSX1, CPLANE2, SLC25A15, NPFF, DOCK8, NAGA, VTN, DPP6, KCNK1, TRIM45, KCNK17, ASPN, ERO1B, AHR, FLVCR2, PRTN3, KCNC3, RARRES2, SPMIP8, DDX60, ZNF267, THY1, DHRS12, PDK4, MAMSTR, OR10G9, SMC2, WNK2, IL7, GSC2, FCER1A, CCDC183, LCN2, ITPRIP, TASOR, CD84, CALM2, COL10A1, SLC1A2, COL9A3, DST, TASL, NT5E, H2AC4, CLDND1, ELK3, SMURF2, EPHA4, AGFG1, PROX1, OBSL1, FAM111B, SOX3, SERPINB8, TMEM198, WASHC4, PPP1R1A, ETV3L, UHMK1, GATA2, EMILIN2, FUT1, CELA2B, VPS26A, BNIP3, HAVCR2, NPHS1, RUNDC3A, CER1, ANKRD50, EN1, NTRK2, SOX7, FMOD, FAS, CHAD, PCYT1B, GLP1R, GPR142, IFIT3, B3GALT1, ZBTB1, BSPRY, CIROZ, RND3, ARL4C, CEACAM6, CFAP91, KDELR2, ERICH5, DAZAP2, MST1R, PHGDH, NFE2L3, PEBP4, PRSS50, SLC30A7, CFH, SYP, KCTD20, CTRC, KRAS, ARHGAP26, LUM, UCN3, FGF22, ATP11B, PRRT1, RFX5, SIRAL1, PSMD14, KCNB2, SLFN13, SELPLG, MAP6D1, SLC8A1, AGR2, MTUS2, C1orf54, CLEC4A, PHTF2, COL27A1, TIMP1, STX6, FBXO32, VLDLR, IFI16, CYBRD1, COMTD1, CC2D2B, MFGE8, GNAI3, SP5, HID1, TMEM179, CTU1, LMO1, MNDA, CST1, LGALS3, PHYHD1, ACACB, RAD51AP1, FGFRL1, ELOVL6, TRIM50, PLEK2, SIX5, CCL18, SMAGP, MCOLN3, LACC1, TMTC3, CEMIP2, NEDD9, P2RY13, LIMS1, C1S, NDC80, FSCN2, SCYL2, MNX1, PDHA2, FBN1, GTF2H3, GSKIP, DPEP1, ACTL9, PSMA4, CRLF3, TPSD1, MSX1, FGF12, KCNG4, ZNF467, LBX2, ADAD2, PFKFB1, SCAMP5, GPR52, BIRC3, LIF, PWWP2B, E2F3, SHANK2, RNF186, TRIP12, CAPZA1, SFRP4, ARHGAP21, ECHDC3, SLC26A2, CD53, MS4A7, PTTG2, ALX4, DNAJB1, H3C3, CTNNB1, EPN3, CMTM6, NCF2, IGHMBP2, IL2RA, CEND1, HPCA, CLDN9, UMOD, RAB11FIP3, AK4, C1QTNF9, ACTR2, TMEM196, FAM153A, TRPS1, SIVA1, PAH, PDCD1LG2, RPH3AL, GALNT17, HDAC11, MEF2C, DYNLT3, RXFP3, KCNQ1, LRRC7, CTNND2, P4HA1, FBXO2, PAK5, GLRX, UTF1, CABP7, FN3K, FAM13A, ARHGEF37, ARHGEF4, KLKB1, OR10G4, SLC2A11, SPACDR, TMEM106B, TRPV6, AJAP1, RGS1, GABRB3, KIF12, SAMD9L, NRG4, GJC3, DUSP9, PARP9, GASK1B, BGN, RAB31, PANX1, RAMP1, SLC16A4, HLA-DPA1, SERPINI2, IZUMO1, CYB5B, LAPTM5, PDE1A, PEA15, IAPP, EVA1A, PEX5L, RASGRF1, POU3F2, RIMBP2, CRH, FOXE3, GSTA3, SLPI, HHEX, SYT9, SERPINB9, RNF19B, PDE8B, OAS1, ETS2, ACP5, RORC, CYBB, B4GALT5, BCAM, SMPDL3B, SOX12, RIC3, COX6A2, DLGAP5, GBP4, FBP2, SLC25A34, NPAT, SRPX2, NEURL1, GK, ACTB, PROP1, PYDC1, LPAR3, TUBB, KHK, NET1, CXCL10, DDR2, LNX1, CECR2, CHRM3, CLEC7A, AZGP1, PGM2, CDC42BPA, GCNT3, HEYL, METRN, IRAK3, IFI44L, NPPB, GOLGA8B, PRPF40A, ADORA1, PMP22, SNAP23, PRSS57, NCEH1, TSHZ3, HEXD, GLS2, KCTD8, ARRDC3, IRX2, ATOH8
Column: 41598_2017_3354_MOESM4_ESM.xls-3A-Unnamed_1
Caption: comparing the 1,354 AS to the 1,600 DE protein-coding genes (Fig. 4, Supplementary Table **S3A**)  Supplementary Table S3

Genes (983): ZNF217, SEPTIN3, ZDHHC7, ARPC5, ATOSB, CXCL5, CDC42, GET3, H1-3, CPSF2, CDH6, ENDOD1, CD8A, RAB5IF, MFSD11, KRT71, CYP2S1, B3GALNT1, AURKB, CLINT1, GALNS, TRAM1, COL16A1, SOCS3, MMS22L, ADGRE2, NOD2, SLCO4A1, APBB1IP, SMG5, HOPX, SRI, AGO3, NIN, TNPO2, SRSF4, POU2AF1, SLC25A13, IL15RA, TFPT, ALS2, RFX3, CTHRC1, TLE3, TRPV2, FEM1C, NAAA, RAB4B, IARS2, MLKL, PARP3, ARPC4, NIPA2, RENBP, TMPRSS3, MACF1, COMP, ABI3, UBE2Q2, SLC25A46, ITGB2, MYB, NR1I2, ABTB2, SRD5A1, GFPT2, MAT2B, SH3BP1, PPP2R2A, TMCC3, ITGB1BP1, SEMA6B, FAM168A, NME4, ETHE1, APLP2, QTRT2, CIMAP1B, IL12RB1, PLXDC1, SNIP1, SDR16C5, FGR, TPM2, TPRKB, CSMD2, OASL, WDFY1, TRAPPC10, RAD18, PRSS22, CDCA2, GRB2, PCNX1, PLCD3, SLC35B3, TMEM171, PPIL4, CSK, MFAP2, GABRP, WASHC5, DBN1, SNRPD3, NUTF2, SYNJ2, SCEL, PRELP, PPP6R1, PUF60, FNBP1, ASB13, CCDC71L, ERF, AMFR, UQCC1, AMPD3, LCK, MTCH1, SEC24C, CDK13, DEPDC1B, FAM110A, SLC43A3, HAPLN3, MARVELD1, MISP, REST, SLC2A14, HSD11B1, PRXL2B, F3, UNC119, NEK2, MMP19, CUEDC1, TMEM200A, TRIM15, SSH1, ZNF304, LPCAT4, HTT, RAD1, KDM6A, NETO2, UBAP2L, BAK1, MUC4, TCF3, PTMS, STRN, MAST2, KIAA0930, CAMK2D, OSTM1, PIM2, IPPK, PTPRE, PSTPIP2, ACOT1, LPIN2, PIP4P1, CD6, MCM2, ARHGAP30, ADGRA2, CD47, SERINC2, LDLRAD4, MYO18A, TNFRSF10A, SBNO2, COL5A3, PDLIM5, ANKRD11, PPP1R3B, SPOCD1, HNRNPLL, PSMA7, DMD, SLC24A4, RBM12, HMGXB4, PPP2R3C, HP1BP3, DACT3, RCOR1, IDH3B, TRIO, UQCR11, RHBDL2, TWF2, ABLIM3, KPNA4, SLC35F5, KCNAB2, TOP6BL, HDAC6, AUP1, TK1, RHOA, GRHL1, MICALL2, ELP5, DCTPP1, FZD1, INF2, PCSK7, BTBD10, COPA, HJURP, DVL3, SFXN3, MEX3C, ECM1, ZNF101, TNFRSF11B, LRP8, TNIP2, ITGB4, SLC9A9, BTG3, ZNF800, CELF1, CIZ1, PFN1, NFAT5, PTGS1, CBFB, RHBDF1, COL14A1, TTC39B, PTPRG, PIEZO1, MAPRE2, ZC3H12A, CAPN1, MALT1, GPR68, WDR70, LTBP2, THEMIS2, STAM, YEATS2, CIT, CRIP2, GPAT4, ROCK2, HPSE, NCAPH, CLTB, ZNF513, EZH2, HVCN1, GPKOW, VRK3, S100P, HGS, CEBPD, MPZL1, MDK, FIBP, TSC22D3, LAP3, HDGFL3, CNN3, TMEM255A, PEPD, NELL2, CEBPG, TPRG1, PRRG4, CNP, PPP4C, TBC1D2, MYADM, TRIR, DCK, DENND1A, ANKFY1, SPN, C5AR1, TRIM14, PHLDA1, PCDH1, SYNC, GSN, SLC36A1, CR1, PLEKHG2, ARHGAP5, CA9, GINS1, CAND1, KCNN4, PITPNM1, TOP1, HMGN4, RNF135, EIF4ENIF1, LOXL1, VASP, VAT1, SLC2A5, SYNE2, PSD3, ARHGEF1, LAT, SLC17A5, EHMT1, SHC1, HCST, CHFR, RAN, USP39, COL2A1, ATP8B2, PPP1CA, TP53RK, PI4K2A, TIAL1, MMP9, AKT1, DSN1, TIAM2, BSG, ABCC4, FBXL5, PEX14, SREK1IP1, PODN, ADGRE5, CEP97, TAFA5, FAM114A1, CNOT11, C2CD5, TRIB2, IRS1, HACE1, SCAMP2, PTPRR, TM6SF1, TMEM154, GAS7, CMTM7, MRGPRF, OTULIN, VASH2, ATP6AP1, ASAP2, MEAK7, SLC4A11, SLBP, CAPRIN2, TDP1, CDK19, RORA, CDKN2B, DYRK2, ANKRD13C, AP1S2, CCR7, SLC17A9, KDSR, PHIP, APH1A, RARG, NINJ2, RPS6KA4, PHLDA3, OCIAD2, CNNM4, FADD, COL6A1, FAM168B, FAM120A, PIK3C2B, LRRC32, ACAP2, TSPAN3, BTBD9, SNX10, TTYH3, DNASE1L1, MXRA8, JUP, THUMPD1, TMBIM1, ADAMTS2, UNC5B, KIF13A, PLSCR1, ABCC3, ROR2, SRSF1, ZEB2, AIF1, LRP1, PTHLH, SLK, POLD1, MCM5, TMEM248, CDK2AP1, EXPH5, DCAKD, MRPS5, PARP12, ATP10A, SEC23IP, PTK2B, NF1, RIC1, SLC39A1, EIF6, DNMT1, HOXB6, SNX8, FBXW2, MGAT2, CSF2RB, IER5, DSG1, AKR1B1, MEX3B, RALY, CD28, COL15A1, CHST14, IMPDH1, PFDN1, KLF12, HPS4, SIGLEC10, SPG11, NSD3, NUDT1, KLF16, FMNL1, COL5A1, GLI2, CD81, HOXB2, VAV3, FOXM1, CDHR2, CD2, WDR46, ZNF638, SH3PXD2A, RAB11A, PCDH18, SELENOM, HNRNPF, DDX21, ASAH1, KLF5, CALM3, NCLN, LMNA, EFNA5, MAP3K7, KIAA1217, PTPN9, RUSC1, DHX16, ADAMTS6, TTL, TAGAP, MYO5A, TYW1, UBE2J1, ATL3, AFF4, TRIM25, MAP3K4, HEBP2, NFATC2IP, ABR, EFHD2, PCGF1, STMN1, MAP1A, MAPK14, SGPL1, CLDN11, STK10, CDKN3, DESI2, LGALS4, CYB5R4, PARVG, UBE2C, ZNF23, EMILIN1, TMEM156, ARFGEF1, GAL3ST4, CELF2, BAIAP2, SEC14L2, CDCA5, ARL4A, ZDHHC9, REXO1, B4GALT2, HIP1, DHCR7, BCAR3, CCSER2, YWHAG, CAPN5, GMIP, WNT5A, ZG16B, NLGN4X, PYGL, COL6A2, LMCD1, AIM2, PPP2R5E, TLK1, AGMO, ALG3, ARF6, TMEM44, NLRC5, PABIR2, NT5DC2, IDO1, COL17A1, NOD1, SLC9A2, CFAP97, SEMA4B, EVL, RXYLT1, IQGAP3, PPP2R5D, CSF1R, MAP7D1, CDCA7, ENOX2, CASP7, USP12, MAGED2, CXCL16, ZMAT3, BAX, CAMK2G, MPC2, ZNF597, MRPL17, SORBS3, RNF24, SPART, STX16, SLC7A5, LAMB1, CDC25B, HSDL1, PPM1G, MYLK, MFSD2A, HNRNPAB, LPAR1, MAGOHB, CKAP2L, GNAI2, CENPM, ATP6V1F, GNA15, ADA, EPHB4, BHLHE41, DDHD1, AP1S3, VPS36, CIART, DRAP1, NOSIP, MCM4, TG, EXT1, ATXN2, DOP1B, KPNA1, CNRIP1, TOMM34, TGFBR2, PSMD2, PLXNA3, AXL, MCMBP, ARRB2, NOTCH3, SLC75A1, G6PD, CMTM3, IRAG1, ACTG2, CLSTN1, LTBP4, KLC1, ITPR3, TMEM176B, OXCT1, SEC24D, C1QTNF3, WDR12, PCSK6, PAQR8, INPP5K, INTS11, DOCK1, TM7SF3, MAOB, CCDC68, DNM2, IGFL2, EAF1, RAC2, IL10, ERBB2, BIRC5, PLXND1, TRIM37, CTNNAL1, EPB41L3, SRPK1, EIF2B2, INIP, C1QTNF5, PHLDA2, MTDH, TDG, LEMD3, PER1, TEX11, NBN, CTSO, RAB8A, GPR35, ESYT2, CGN, BCL10, RIN3, PSME4, TCERG1, VEGFC, CPEB2, SACK1D, CPXM1, PPP1R16B, ENTREP3, RELL1, TESK2, PCGF3, CTSD, MACROH2A1, IDI1, OSBPL5, SPOP, SPOCK2, RASAL3, BTN3A1, AKNA, TGFB1I1, NR2F2, DR1, MYO9A, CTDSPL, DDX1, MICOS10, STARD5, UBAC2, NELFCD, LAMTOR5, NHS, CCND3, SCAF8, ZNF7, CORO1A, PLPP2, IL1R2, CD3E, SMARCA1, ANXA6, MGAT3, GIPC1, ADCY7, RTL8A, CAPN10, LY9, NFKBIB, TRIM27, GSK3A, DDX49, SUPT16H, SEPTIN9, SPOPL, PTPN18, MIEN1, HLA-DOA, PPARD, TGOLN2, OTUD5, GPR176, USP7, TMEM119, DOLPP1, VAC14, SLC12A6, TPBG, TGFB1, GET4, CD83, RHOG, FAM20B, R3HDM2, ZNF12, NES, HNRNPL, TBXAS1, TPP1, NUP214, CRABP2, PACC1, RNF149, WEE1, APOBEC3D, RBFOX2, HK1, USP32, TET2, CERS2, ITGB7, RPS6KA2, PRKAR2A, PIGO, PDE10A, FOXF2, GPD2, EPS8L3, MAP3K8, ARHGAP9, FEZ2, PTGIS, AP3M1, YTHDF1, KPNB1, SEMA4A, CLMP, IDH3G, NID2, MYBL2, SPIN1, CUL4A, MINDY3, DACT1, SREBF1, GSG1L, GALNT10, CRKL, VAMP3, EGLN3, HERC6, LST1, P3H1, PAPPA, LIPG, CPZ, OGDH, KIF13B, CDS1, TMIGD3, TARBP2, FBN2, DDB1, CAPRIN1, RUMY4, TFE3, COPZ2, BASP1, UMAD1, IL4I1, DUSP5, SYNJ1, DNAJC5, FEM1B, PRR15, PLEC, CEP120, WWC3, BID, ILRUN, HERC4, CKAP4, SPAG5, AGPAT1, CYB5R2, HCK, NXPE3, PTPRJ, SKA3, LRRC20, DCUN1D3, KCTD5, TRAPPC8, AQR, TNIP1, ERCC6, FAABTP, UBQLN2, PFKFB3, BARD1, TMEM59, TNFRSF21, DCHS1, SMURF1, APOL4, TRIP6, ACOT7, TNFRSF11A, NAV1, NUF2, WDR77, IL21R, SDC1, TNFSF13, PEDS1, PTK6, MRPS16, GTPBP1, SPINT1, CTNND1, RAB6A, MTMR10, GOLPH3, UBE2I, TM6SF2, PPP3CA, IMMT, SIRPG, ZFAND6, SLC30A4, FBRS, ITGAM, SUN1, EIPR1, MYCBP2, FANCA, PEX1, YAP1, RETREG2, ADAM22, VCF1, ADAM8, MDFI, MLX, STOM, TRAPPC5, TGIF1, PTPN14, UBE3A, ZYX, XDH, APOL6, CD27, PSENEN, TERF2, DDX39A, MN1, DEDD2, CHSY1, PNMA1, PTGFRN, CELSR1, POGK, HSPG2, BBS2, UNC93B1, KRT16, CAPNS1, NME1, WTAP, MED28, ARL13B, COPE, PLCB3, ZBP1, ZNF341, CD38, PIK3R5, TMC8, MYH11, GATA1, ADGRG6, BAIAP2L2, IRF9, TRPM2, GNG10, OSBPL7, ADAM15, PIP5K1C, LRRC8A, PI3, RTCB, PARN, PSMF1, SCYL1, PRDM4, GORASP1, RAB5C, HDGF, TNFSF11, STX10, PTPRA, TRIM33, PML, SLC25A39, RDH10, SELENOT, ADH5, MBNL3, MPV17L2, MDFIC, STRA6, VILL, GSS, PRRC2A, DAGLB, U2AF2, SERGEF, SGO2, TSC22D2, DNASE2, COL7A1, FTSJ1, KLK6, XPO5, STRN3, KIFBP, APOBEC3G, MFSD12, SLC24A3, PANK2, C2, RGS3, LAMB2, MED14, MARCKSL1, PRMT5, IL10RA, UBE2L6, IRF4, CLIC3, MED15, MRPL19, TMT1B, KIF18A, DTNBP1, FUOM, CAB39, KCTD7, SCHIP1, STK39, FCMR, SAP130, E2F4, SDCBP2, QKI, HOMER3, PLIN3, PTPN6, KAT6A, E2F7, SLC37A1, SKI, IFT80, SH2B3, PARVA
Column: 41598_2017_3354_MOESM4_ESM.xls-3A-Unnamed_3
Caption: comparing the 1,354 AS to the 1,600 DE protein-coding genes (Fig. 4, Supplementary Table **S3A**)  Supplementary Table S3

Paper: PMC5462735 (part 3 of 7)
